Gene lists read by software from the paper's tables and supplementary files (Rummagene). Names were converted to human gene symbols, whatever the organism studied; row order is not kept.

Genes (14): CBX7, CEBPZ, DDR1, DDX49, EWSR1, FGFBP1, FOXK1, PCM1, PML, RAB18, SORBS3, TRIM25, WNK1, YTHDF2
Column: v1.xml-Table_1-Scaffold_Core_Protein

Paper: PMC13703128
